Paper: PMC6363229 (part 8 of 9)
Source: Rummagene, which extracts columns of genes from supplementary tables. Genes are given as human symbols even where the study used another organism, and not in the table's order.

Column: pone.0211773.s006.xlsx-Table_S6b-Unnamed_215
Genes (15): A2M, CNOT2, CREBBP, DCAF12, GAPVD1, GCAT, GSS, LCP2, PRPF19, PXK, TAF2, TBC1D9, TIMP1, UBE4A, UNC13B

Column: pone.0211773.s006.xlsx-Table_S6b-Unnamed_216
Genes (14): ADRB1, GRHL1, HACL2, KANSL1L, KCTD12, KRAS, PGM2, PRKAA1, RNF144B, RPS6, SENP2, SLC20A1, TEF, TNKS

Column: pone.0211773.s006.xlsx-Table_S6b-Unnamed_217
Genes (15): BLZF1, BTG1, CAPZA1, CDK13, COPE, CSNK1G3, DENND6B, ELF5, GTF2B, LAMP3, NCOR1, PDIA4, RBM43, RPS29, TRA2A

Column: pone.0211773.s006.xlsx-Table_S6b-Unnamed_218
Genes (14): ABHD2, ATP9A, BDH1, BDP1, CDA, CPD, FOSB, GPR84, GRTP1, ME2, PCF11, POLD2, PRPF8, UBE2D1

Column: pone.0211773.s006.xlsx-Table_S6b-Unnamed_219
Genes (14): AFF4, CCL4, CLIP1, HELZ, NDUFV1, NECAP1, PCMTD1, PLXNA1, RAB8B, RND1, SLC2A6, STOML2, UBE2G2, ZNF292

Column: pone.0211773.s006.xlsx-Table_S6b-Unnamed_220
Genes (14): ARID5B, AUH, DHX16, FGR, MIA3, MT-ND4L, NAPRT, NCOR1, PGLS, PIAS1, RAB5C, RASA2, SHROOM1, SLC5A1

Column: pone.0211773.s006.xlsx-Table_S6b-Unnamed_221
Genes (13): CCL20, COX18, CPB2, ETV3, F3, HIP1R, IL10RA, RAB13, RASSF2, RBPJ, RNF19B, STX1B, TIMP3

Column: pone.0211773.s006.xlsx-Table_S6b-Unnamed_222
Genes (14): ABHD2, CCL24, CLTC, E2F3, ETV6, GGNBP2, GPAM, GPR183, GPX3, KPNA4, NXPH4, PNRC1, POLR2K, ZKSCAN1

Column: pone.0211773.s006.xlsx-Table_S6b-Unnamed_223
Genes (16): CTSW, DHRS9, EPG5, EXOC1, NRAS, PAN3, PIK3R4, POLE4, RAB13, RAB18, SLC25A16, SLC34A2, SRPK2, TSPAN15, UTP6, VEGFA

Column: pone.0211773.s006.xlsx-Table_S6b-Unnamed_224
Genes (15): CASS4, CCL5, CD19, DEGS1, HACD2, ITM2C, MCM3, MT-CO3, PROM1, PTGS2, RCOR3, RNPC3, S100A2, SCNN1D, TMEM176A

Column: pone.0211773.s006.xlsx-Table_S6b-Unnamed_225
Genes (15): AFTPH, ANGPTL4, CALCA, CAMK1G, GPT, MOB3C, PCMTD1, PLA2G7, PPP1CB, RAB31, RAP1GAP2, RASGEF1B, RHOD, STX2, UPF2

Column: pone.0211773.s006.xlsx-Table_S6b-Unnamed_226
Genes (13): BCAT2, CCL16, CUL5, MKNK1, MRPS21, NCR1, PHIP, PTEN, PTPRCAP, RHPN2, SLC30A2, TBC1D9, TP53BP2

Column: pone.0211773.s006.xlsx-Table_S6b-Unnamed_227
Genes (14): CASP4, CNOT4, DIXDC1, GNS, KIDINS220, LCP2, LLGL2, LYN, NDRG2, PGM2, RHOU, SGPP1, TNF, WIPF1

Column: pone.0211773.s006.xlsx-Table_S6b-Unnamed_228
Genes (13): ATP6V1A, BNIPL, EXOSC7, EYA3, FHL2, HACD2, ITPR2, NCOA2, NIPBL, NOS2, PDIA4, PLEKHB1, THOP1

Column: pone.0211773.s006.xlsx-Table_S6b-Unnamed_229
Genes (15): ERLIN1, HACD4, HSPA13, MEMO1, NFIL3, OLFM4, PLXNA1, PRKAA1, RAPGEFL1, RBBP8NL, SLC28A3, SMAD4, STK10, TAF2, VILL

Column: pone.0211773.s006.xlsx-Table_S6b-Unnamed_230
Genes (14): ATP2C2, ATP5F1D, CDK13, CERS6, COPE, CSNK1A1, IRAK2, JMJD1C, MCM3, MGLL, MIA3, PNRC1, S100A14, SLAMF6

Column: pone.0211773.s006.xlsx-Table_S6b-Unnamed_231
Genes (14): EGR1, ETV6, ITPR1, MAPK4, PAK2, PAPOLA, PCBD1, PIK3R6, PYCARD, RAB21, RASAL1, SLC25A37, TBC1D2B, ZBTB44

Column: pone.0211773.s006.xlsx-Table_S6b-Unnamed_232
Genes (13): BRWD3, CAMK1G, CARS2, CCL16, CDA, CLIP1, DHX8, EHHADH, LAMTOR2, NAPRT, OPA3, PPP1R3C, PRKAA1

Column: pone.0211773.s006.xlsx-Table_S6b-Unnamed_233
Genes (13): ALAD, BCL2A1, CCNL1, CLTB, ELF3, ETV3, GAB3, KPNA4, PDLIM1, PHIP, PRSS22, RPS6, TMED3

Column: pone.0211773.s006.xlsx-Table_S6b-Unnamed_234
Genes (12): ACOX2, BNIP3, CDK10, CDK7, F3, MDM2, NUDT7, OAS2, RAB15, RAB8B, RPS29, SLC25A16

Column: pone.0211773.s006.xlsx-Table_S6b-Unnamed_235
Genes (15): CCNI, CCNT2, DAB2IP, ELF3, GRTP1, HMGCS1, LLGL2, MT-ND4, NIPBL, PIK3R4, PRMT2, RAB5A, RHPN2, TCEA2, WFDC2

Column: pone.0211773.s006.xlsx-Table_S6b-Unnamed_236
Genes (14): B3GNT5, GNAI3, LDHA, MT-CO1, NLGN3, PPBP, PPP1R15A, RAB13, SMARCB1, SRRM1, TK1, TRA2A, TUBB4B, ZFP36

Column: pone.0211773.s006.xlsx-Table_S6b-Unnamed_237
Genes (13): ATP5F1D, CHML, CNOT7, CREB1, LTC4S, MAP2K5, MCM3, PIAS1, POLR2K, PRPF38A, RAB31, TRMT61A, UBR1

Column: pone.0211773.s006.xlsx-Table_S6b-Unnamed_238
Genes (13): ARL2, CHAF1A, CHRNA1, DNAJC13, EPG5, ERO1A, HACD2, IFNAR1, NBN, QDPR, S100A2, TBC1D8, TEC

Column: pone.0211773.s006.xlsx-Table_S6b-Unnamed_239
Genes (11): CREBBP, GALNT11, HACD2, PAN3, PELI1, POLR2K, POLR2L, RPS6, SCFD2, SLC25A29, UBE2D3

Column: pone.0211773.s006.xlsx-Table_S6b-Unnamed_240
Genes (13): AAK1, CCS, CLTB, EPG5, ETNK2, PIK3R4, PPP1R14D, PRKAA1, PRR5L, PTGS2, RHOU, SFN, VDR

Column: pone.0211773.s006.xlsx-Table_S6b-Unnamed_241
Genes (13): ARFGEF1, BNIPL, CAPZA1, CHUK, CORO2A, DCTPP1, DHX9, HSPA13, NAB1, NOS2, NT5C2, SLC35A3, STK38L

Column: pone.0211773.s006.xlsx-Table_S6b-Unnamed_242
Genes (12): CDA, CHRNA1, EGR1, GNAQ, GOSR1, MTMR7, PPBP, RASA2, RCOR1, STX10, TFB1M, WIPF1

Column: pone.0211773.s006.xlsx-Table_S6b-Unnamed_243
Genes (12): CCL8, CHMP2B, CTDSPL2, DHX16, HACD2, LAT, MACROH2A1, MYO5A, PCBP2, RND1, SGK1, SUCO

Column: pone.0211773.s006.xlsx-Table_S6b-Unnamed_244
Genes (12): ACOX2, ACTR3, AOX1, ATP6V0E1, ATP6V1A, MT-CO3, NFIL3, OPA3, PYCARD, SPSB2, TBC1D10C, TNFAIP3

Column: pone.0211773.s006.xlsx-Table_S6b-Unnamed_245
Genes (12): BNIP3L, CDK17, CDS2, CTSW, DAB2IP, ELMO3, GPAM, MYL9, RFX7, RPS29, SEC24B, TBL1XR1

Column: pone.0211773.s006.xlsx-Table_S6b-Unnamed_246
Genes (11): ARFGEF1, ATG101, ATP5F1D, CNOT2, DLG3, ENDOG, GPT, IVNS1ABP, LCK, MT-CO1, TIMP3

Column: pone.0211773.s006.xlsx-Table_S6b-Unnamed_247
Genes (14): ADA, CBL, CDH16, CHAF1A, HACD4, MED13L, NBN, NDUFS7, PRKCZ, RABGEF1, RNF19A, SEC24B, SMG1, UBE4A

Column: pone.0211773.s006.xlsx-Table_S6b-Unnamed_248
Genes (11): BNIPL, GABARAPL1, GNAI3, MEF2B, MYRFL, NCOA2, POLR2K, RASGEF1B, SCRIB, ST14, ZEB1

Column: pone.0211773.s006.xlsx-Table_S6b-Unnamed_249
Genes (11): BLZF1, CCL2, CHRNA1, DCTPP1, EPG5, HMGCS1, ITPR1, KGD4, MYO1G, SNRPD2, UBE2D1

Column: pone.0211773.s006.xlsx-Table_S6b-Unnamed_250
Genes (12): CERS6, CHUK, CYBB, DOCK11, ELOVL5, HACD2, NUSAP1, PTP4A1, RAB21, RBKS, SH2D7, ZNHIT1

Column: pone.0211773.s006.xlsx-Table_S6b-Unnamed_251
Genes (13): AOX1, ARID5B, BCL2A1, BIRC3, DIRAS3, FYB1, GPX3, KCNK5, MCM3, PRMT6, RAC2, RBBP6, RNF144B

Column: pone.0211773.s006.xlsx-Table_S6b-Unnamed_252
Genes (11): CLIC1, CYC1, FASN, IFNGR1, JUP, MOB3C, PIK3CA, RFX7, RIC8A, TFAP2C, TNFAIP3

Column: pone.0211773.s006.xlsx-Table_S6b-Unnamed_253
Genes (13): BNIP3L, EPC2, GPAM, INHBA, KIDINS220, LIG1, MAP3K1, PIK3R5, RAPGEFL1, SIK3, SNAP23, TAPT1, ZNF212

Column: pone.0211773.s006.xlsx-Table_S6b-Unnamed_254
Genes (14): ACADS, ARHGAP15, CCNL1, ENDOG, GNAI3, IFNAR2, INSL6, KDM3B, MAP4K4, QKI, SENP2, SLC60A1, SNAP23, VPS26A

Column: pone.0211773.s006.xlsx-Table_S6b-Unnamed_255
Genes (11): CDK10, CDK13, CDK5, GTF2A1, JOSD2, LDHA, POLR2L, PSMB10, SEMA3C, TPPP3, WNT11

Column: pone.0211773.s006.xlsx-Table_S6b-Unnamed_256
Genes (14): BIRC2, CAPZA2, CHAF1A, CLTB, ELOC, MSH2, NMI, PAK2, PLEKHF1, RAB21, RAB8B, SORL1, TBC1D9, UBE4A

Column: pone.0211773.s006.xlsx-Table_S6b-Unnamed_257
Genes (14): AUH, BNIPL, CCL24, CLDN4, COMMD1, KAT6A, ME2, NDUFS2, PGM2, PLEK, SERTAD1, SPNS3, STX2, VPS26A

Column: pone.0211773.s006.xlsx-Table_S6b-Unnamed_258
Genes (12): CD53, CDA, COMMD1, DENND6B, ELF3, ELOVL5, KDM6B, PIK3CA, PTP4A1, SBNO1, TBC1D2B, TRMT1L

Column: pone.0211773.s006.xlsx-Table_S6b-Unnamed_259
Genes (14): APEH, AUH, BDH1, CARS2, CCL8, CHP1, CWC22, MEMO1, NUP98, PIK3R5, POLR2A, SIRT1, SLC38A2, WAPL

Column: pone.0211773.s006.xlsx-Table_S6b-Unnamed_260
Genes (12): ACSS2, CD48, CTSW, EXOSC5, FGR, FUS, JUP, LIG1, MRPL40, PLXNA1, PXK, SSH2

Column: pone.0211773.s006.xlsx-Table_S6b-Unnamed_261
Genes (14): CHAF1A, DCP1A, DHX16, GNAI3, MED13, NUDC, PLPP2, PPP2R2A, SEMA3C, TBCD, UNC119, VEGFA, WFDC2, ZMIZ1

Column: pone.0211773.s006.xlsx-Table_S6b-Unnamed_262
Genes (14): ARL5B, AUH, CREB1, IRAK4, JMJD1C, PAPOLG, PPP1CA, RAB13, RPS19, S100B, TNFAIP3, VPS28, WWOX, ZFP36

Column: pone.0211773.s006.xlsx-Table_S6b-Unnamed_263
Genes (13): ADH5, CARS2, CCNI, NCR1, NOS2, POLR2L, RNF19A, RPS29, SNAPC1, TBL3, TNKS, TRMT1L, VEGFC

Column: pone.0211773.s006.xlsx-Table_S6b-Unnamed_264
Genes (14): CSNK1G3, FGR, GPAM, NUP98, PHPT1, PLEKHA2, PRPF19, PSMB10, RHOH, SLC2A8, TAOK3, TBC1D9, TMED3, WFDC2

Column: pone.0211773.s006.xlsx-Table_S6b-Unnamed_265
Genes (13): ARL4D, ATP11A, BNIP3, CRTC3, DENND6B, ERO1A, LIN7C, PAN3, PRPF8, PTAFR, S100A4, SPSB2, UBE2D1

Column: pone.0211773.s006.xlsx-Table_S6b-Unnamed_266
Genes (12): A2M, BTG3, CCS, FBLIM1, GNS, GPR65, HELZ, PRPF39, PTGER4, RABGEF1, TACC3, VPS28

Column: pone.0211773.s006.xlsx-Table_S6b-Unnamed_267
Genes (13): CKB, EDN1, FYB1, NCOR1, P2RX6, PGLS, SDC2, SSH2, TBC1D2B, TBL3, TPM2, VEGFA, ZNHIT1

Column: pone.0211773.s006.xlsx-Table_S6b-Unnamed_268
Genes (13): ABHD2, AMPD3, ANP32B, ATP6V1A, CPB2, ETV4, FUBP1, NLE1, PLXNA1, SAMD9, TMOD4, VDR, VEGFC

Column: pone.0211773.s006.xlsx-Table_S6b-Unnamed_269
Genes (11): BCAP31, BIRC3, CMPK2, DHX16, EXOC1, GPX3, MYBL2, NAB1, NUDC, NXT2, PCBP2

Column: pone.0211773.s006.xlsx-Table_S6b-Unnamed_270
Genes (13): ANKRD17, CASS4, CCDC22, CCL5, GNAO1, HACD4, RAB18, RNF19A, RXFP4, SESN2, THOP1, TNF, TNFAIP3

Column: pone.0211773.s006.xlsx-Table_S6b-Unnamed_271
Genes (13): CDC42EP4, CYBB, EMB, GOSR1, GPRC5C, LEMD2, MT-CO3, NMUR2, PCMTD1, PPP1R15A, PSMD12, SPNS3, VMP1

Column: pone.0211773.s006.xlsx-Table_S6b-Unnamed_272
Genes (13): ACOD1, CENPC, CORO6, CUL3, DIXDC1, FUBP1, GPAM, IFNAR2, NDEL1, PCBD1, PPP1CB, RABGEF1, SAMSN1

Column: pone.0211773.s006.xlsx-Table_S6b-Unnamed_273
Genes (12): CNOT7, MYO5A, NAPRT, NXT2, PAN3, PPP1R15A, RABIF, RCHY1, SESN2, SNAPC1, TBC1D9, TSPYL4

Column: pone.0211773.s006.xlsx-Table_S6b-Unnamed_274
Genes (12): ALAD, ATP11C, IRAK2, KAT2B, LIPM, LY6E, MRPL46, PGM2, PRR5L, RALGAPB, SLC28A3, TIMP1

Column: pone.0211773.s006.xlsx-Table_S6b-Unnamed_275
Genes (11): EPS15, EYA3, FAS, IFRD2, NABP1, NDEL1, PRPF19, RAB7B, S100A16, WASHC4, ZNHIT1

Column: pone.0211773.s006.xlsx-Table_S6b-Unnamed_276
Genes (9): ARHGEF10, ATP6V1A, CDK10, ETV6, HPSE, PDIA4, PLXNA1, RAD21, STX6

Column: pone.0211773.s006.xlsx-Table_S6b-Unnamed_277
Genes (12): ARFGEF1, CCL5, CCNL1, CSNK1A1, E2F2, GFUS, HMGCS1, PGLS, RAP2C, SCNN1A, SKAP2, VAC14

Column: pone.0211773.s006.xlsx-Table_S6b-Unnamed_278
Genes (12): DEGS1, JOSD2, MACROH2A1, NR3C2, OXSR1, PAPOLA, RAB5A, SNRPD2, TK1, TSPYL1, VMP1, ZNF830

Column: pone.0211773.s006.xlsx-Table_S6b-Unnamed_279
Genes (11): HACD4, LYN, MCM3, MED13L, NBR1, PPARD, RAB18, RAB8B, TNFSF9, UNC13B, YIF1B

Column: pone.0211773.s006.xlsx-Table_S6b-Unnamed_280
Genes (11): GTF2B, LAMTOR2, MT-CO3, NDRG2, NDUFS2, NR3C1, PJA2, QDPR, RBM22, TBL1XR1, TEF

Column: pone.0211773.s006.xlsx-Table_S6b-Unnamed_281
Genes (10): AAK1, CAMK1G, CENPC, DSTN, ELF5, GABARAPL1, MAP3K1, NUDT7, SHROOM3, TMIGD2

Column: pone.0211773.s006.xlsx-Table_S6b-Unnamed_282
Genes (11): AP5B1, CD68, CDC42EP4, HMGCR, IFI6, MYO1G, MYRFL, P2RY12, PHIP, POLD2, RAB5A

Column: pone.0211773.s006.xlsx-Table_S6b-Unnamed_283
Genes (11): CCL24, CSF3R, ELF4, EXOSC5, GPR183, HOMER2, RAB7B, SLC25A16, SLC2A6, TBC1D9, TRA2A

Column: pone.0211773.s006.xlsx-Table_S6b-Unnamed_284
Genes (11): AXL, C1QBP, GAB3, GRHL1, LLGL2, LTC4S, NAPRT, NUSAP1, RAD21, SEMA7A, SIRT1

Column: pone.0211773.s006.xlsx-Table_S6b-Unnamed_285
Genes (9): ALAD, GPR84, NAPRT, PCF11, PPP1R14D, PRKCB, STRN3, TUBB4B, ZMIZ1

Column: pone.0211773.s006.xlsx-Table_S6b-Unnamed_286
Genes (8): CCL4, IL20RB, NOS2, PHF12, PPP1CC, ROCK1, SLC34A2, STX1B

Column: pone.0211773.s006.xlsx-Table_S6b-Unnamed_287
Genes (9): B3GNT5, CDA, DMXL2, EXOSC4, EYA3, HACD2, PAN3, TUBA4A, ZBP1

Column: pone.0211773.s006.xlsx-Table_S6b-Unnamed_288
Genes (10): ARID5B, BTG3, CCNJ, CDK10, DEGS1, EPC2, RND1, STK38L, STX11, WFDC2

Column: pone.0211773.s006.xlsx-Table_S6b-Unnamed_289
Genes (10): BNIP3, DAPP1, KDM3B, PLXNA1, PRKAA1, RAB5A, RHOD, RTKN, SCO2, SLC29A1

Column: pone.0211773.s006.xlsx-Table_S6b-Unnamed_290
Genes (11): ADRB1, CSNK1A1, HMGCS1, IL10RA, PPP4R2, RAB31, SLAMF6, SMARCD1, SPSB2, TFB1M, THOP1

Column: pone.0211773.s006.xlsx-Table_S6b-Unnamed_291
Genes (7): CD2BP2, CORO2A, CTDSPL2, CTSW, DIXDC1, E2F3, ERO1A

Column: pone.0211773.s006.xlsx-Table_S6b-Unnamed_292
Genes (10): AFF4, ATP6V1A, DSTN, EGR1, EML4, LLGL2, PAPOLA, POLE4, TAOK3, TIMP3

Column: pone.0211773.s006.xlsx-Table_S6b-Unnamed_293
Genes (8): CAPZA2, CCL20, CDK17, EXOSC5, HACD2, MPV17L2, PPARD, SIK3

Column: pone.0211773.s006.xlsx-Table_S6b-Unnamed_294
Genes (9): DPP8, GRHL1, MDM2, NDUFS7, NELL2, PRSS22, S100A2, STAT3, STX2

Column: pone.0211773.s006.xlsx-Table_S6b-Unnamed_295
Genes (8): ACCS, H2AX, HACD4, OLFM4, RAB5A, RPS29, SLC25A19, ZKSCAN1

Column: pone.0211773.s006.xlsx-Table_S6b-Unnamed_296
Genes (7): CCNJ, LTC4S, MT-CO1, NOS2, PRXL2B, RXFP4, STK10

Column: pone.0211773.s006.xlsx-Table_S6b-Unnamed_297
Genes (10): CDA, CYBB, JMJD1C, LCP2, MYO5A, NBN, NR2C1, PPP2R3C, VILL, WLS

Column: pone.0211773.s006.xlsx-Table_S6b-Unnamed_298
Genes (10): AQR, ATP2C2, BIRC3, FUS, PCF11, POLR2K, RND1, UGCG, UTP6, ZBTB44

Column: pone.0211773.s006.xlsx-Table_S6b-Unnamed_299
Genes (7): DCTN4, EPG5, FHL2, HMGCS1, KAT2B, MAPK4, SPSB2

Column: pone.0211773.s006.xlsx-Table_S6b-Unnamed_300
Genes (10): CTSW, FASN, IPMK, NT5C2, PAN3, PRKAA1, RAB5C, RBKS, TBL3, VPS28

Column: pone.0211773.s006.xlsx-Table_S6b-Unnamed_301
Genes (9): AMOTL1, ATAD2B, CCNL1, CPSF7, DCP1A, DPP7, MCM3, PDLIM1, SMAD5

Column: pone.0211773.s006.xlsx-Table_S6b-Unnamed_302
Genes (8): CUL5, ELL, ETV6, GPNMB, GRTP1, HACD2, LY6E, S100A14

Column: pone.0211773.s006.xlsx-Table_S6b-Unnamed_303
Genes (7): AOX1, ATP6V1A, CD68, EP300, IL6R, JOSD2, NR4A3

Column: pone.0211773.s006.xlsx-Table_S6b-Unnamed_304
Genes (9): BLVRB, CBLL1, HACD4, OSM, RAB8B, RFX7, SCN1B, SKAP2, TAF2

Column: pone.0211773.s006.xlsx-Table_S6b-Unnamed_305
Genes (10): CDK17, GPR183, NDUFS2, PXMP2, RAB13, RHOH, SENP2, STX7, TAPT1, TSPYL1

Column: pone.0211773.s006.xlsx-Table_S6b-Unnamed_306
Genes (10): ADRB1, CDK13, CRTC3, ENDOG, POLR2K, PRPF39, SRPK2, STX1B, TBC1D2B, TP53BP2

Column: pone.0211773.s006.xlsx-Table_S6b-Unnamed_307
Genes (10): CARS2, CD19, CDA, EPG5, EPS8L1, KIF5B, MYO1G, PHACTR2, SLC36A4, UBE4A

Column: pone.0211773.s006.xlsx-Table_S6b-Unnamed_308
Genes (10): ACSS2, API5, ATP9A, AUH, GPR84, HACD2, KGD4, RASGRP4, SPOPL, TPM2

Column: pone.0211773.s006.xlsx-Table_S6b-Unnamed_309
Genes (10): BIRC3, CCL4, ELF3, ETV3, ETV4, GPT, NDUFS7, P2RX6, SBNO1, STAT3

Column: pone.0211773.s006.xlsx-Table_S6b-Unnamed_310
Genes (10): ABCA13, AK3, CORO6, CTSW, DMXL2, FHL2, IL1R1, PPP1CB, PTEN, ZMIZ1

Column: pone.0211773.s006.xlsx-Table_S6b-Unnamed_311
Genes (10): BNIPL, CCNL1, CLIC1, MKNK1, PLPP2, RAB13, RHOU, RILPL2, TEC, ZKSCAN1

Column: pone.0211773.s006.xlsx-Table_S6b-Unnamed_312
Genes (6): ADH5, ANP32B, BNIPL, NDRG2, PHPT1, RAB8B

Column: pone.0211773.s006.xlsx-Table_S6b-Unnamed_313
Genes (9): DHX9, PDIA4, RBBP8NL, RPS28, RRAD, SRRM1, TBC1D2B, UTP6, WFDC2

Column: pone.0211773.s006.xlsx-Table_S6b-Unnamed_314
Genes (9): ACADS, ARFGEF1, ERLIN1, HMGCS1, NXT2, PTP4A1, RB1, STX10, ZFP36

Column: pone.0211773.s006.xlsx-Table_S6b-Unnamed_315
Genes (8): CARS2, CDK5, CYC1, GNAQ, IRAK2, NUP155, RBKS, S100A2

Column: pone.0211773.s006.xlsx-Table_S6b-Unnamed_316
Genes (8): CUL5, ELF3, MACROH2A1, PAXBP1, POLE4, RRAD, SBNO2, SLC38A2

Column: pone.0211773.s006.xlsx-Table_S6b-Unnamed_317
Genes (8): AMPD3, IL27RA, ITPR2, LIG1, NAA10, PIK3R6, RAB13, RENBP

Column: pone.0211773.s006.xlsx-Table_S6b-Unnamed_318
Genes (8): ACOX2, CCL16, CHAF1A, CYLD, MRPS26, PXN, TAF2, TBC1D10C

Column: pone.0211773.s006.xlsx-Table_S6b-Unnamed_319
Genes (8): AUH, DAB2IP, DDRGK1, F3, SENP2, TDRD7, WIPF1, ZFP36

Column: pone.0211773.s006.xlsx-Table_S6b-Unnamed_320
Genes (9): CASP4, CDK13, ERO1A, FGFBP1, NIPBL, PCBP2, PPP1R15A, TBL1XR1, TRMT1L

Column: pone.0211773.s006.xlsx-Table_S6b-Unnamed_321
Genes (7): ATP5F1D, AVIL, CBL, GABRR1, LIN7C, POLR2A, PRXL2B

Column: pone.0211773.s006.xlsx-Table_S6b-Unnamed_322
Genes (7): MT-ND1, PAK2, PPBP, PSEN2, RPS9, TACC3, THOP1

Column: pone.0211773.s006.xlsx-Table_S6b-Unnamed_323
Genes (8): BST1, CHAF1A, IFRD2, ME2, MYRFL, NOS2, SCN4B, SLC23A2

Column: pone.0211773.s006.xlsx-Table_S6b-Unnamed_324
Genes (8): DCTPP1, ELF4, NFIL3, SSH2, STK10, STOML2, SWT1, ZNF614

Column: pone.0211773.s006.xlsx-Table_S6b-Unnamed_325
Genes (6): CCL2, CDA, CYBB, JMJD1C, NECAB2, NUDC

Column: pone.0211773.s006.xlsx-Table_S6b-Unnamed_326
Genes (8): ENKUR, ETS2, GBE1, MAP2K5, NR2C1, RASSF4, SEMA4D, TSPAN17

Column: pone.0211773.s006.xlsx-Table_S6b-Unnamed_327
Genes (8): AUH, C1QBP, FIP1L1, MIA3, PLB1, RNF19B, SGK1, SLC25A37

Column: pone.0211773.s006.xlsx-Table_S6b-Unnamed_328
Genes (6): ATP5MC1, CCR3, ETV3, KCNK5, RCHY1, TNFAIP3

Column: pone.0211773.s006.xlsx-Table_S6b-Unnamed_329
Genes (7): FCAR, GGNBP2, IFNAR1, JUNB, LIPM, PRMT2, TOM1L1

Column: pone.0211773.s006.xlsx-Table_S6b-Unnamed_330
Genes (7): CTSW, FAS, PHACTR2, RAB3GAP1, RIC8A, RPS19, TNFAIP3

Column: pone.0211773.s006.xlsx-Table_S6b-Unnamed_331
Genes (8): CDK5RAP3, EMB, GPAM, HPSE, IFI6, KDM3B, PLPP2, PPP1R15A

Column: pone.0211773.s006.xlsx-Table_S6b-Unnamed_332
Genes (7): ATP6V1C1, BCLAF3, BRWD3, CYP51A1, PHPT1, SNAPC1, TPPP3

Column: pone.0211773.s006.xlsx-Table_S6b-Unnamed_333
Genes (6): ARID4B, CCNL1, CNOT7, EML4, IGFBP4, MT-CO1

Column: pone.0211773.s006.xlsx-Table_S6b-Unnamed_334
Genes (6): CCR2, CCS, CLTB, DALRD3, GBP5, JOSD2

Column: pone.0211773.s006.xlsx-Table_S6b-Unnamed_335
Genes (6): ARFGEF1, HSPA13, PRKCZ, PRPF19, RNF144B, ZNF207

Column: pone.0211773.s006.xlsx-Table_S6b-Unnamed_336
Genes (7): GNAQ, KRAS, PPBP, RAB8B, TOP1, WIPF1, ZNF326

Column: pone.0211773.s006.xlsx-Table_S6b-Unnamed_337
Genes (7): HIF1A, LAT, LTA, MLLT10, NDUFS2, NEK6, THOP1

Column: pone.0211773.s006.xlsx-Table_S6b-Unnamed_338
Genes (8): ANGPTL4, CLDN4, HMGCR, NFIL3, PDIA4, SLC30A7, TBC1D10C, TLE3

Column: pone.0211773.s006.xlsx-Table_S6b-Unnamed_339
Genes (5): CCL24, KAT6A, MIA3, PYCARD, TDRD7

Column: pone.0211773.s006.xlsx-Table_S6b-Unnamed_340
Genes (8): CDK7, ELF3, ELOVL5, HELZ, MYL9, SPSB3, STX11, WLS

Column: pone.0211773.s006.xlsx-Table_S6b-Unnamed_341
Genes (7): ANKRD13D, FUS, MEMO1, MT-ND5, PGLS, RSF1, ZMIZ1

Column: pone.0211773.s006.xlsx-Table_S6b-Unnamed_342
Genes (7): BNIP3, CAVIN3, JUP, MYSM1, POLR2C, RAB18, ZNF579

Column: pone.0211773.s006.xlsx-Table_S6b-Unnamed_343
Genes (7): ADGRG3, B3GNT5, CCL2, CNOT6L, INHBA, ITPR1, VPS28

Column: pone.0211773.s006.xlsx-Table_S6b-Unnamed_344
Genes (7): BRWD3, CCNT2, GNAI3, MT-CO3, OSM, PPP4R2, WFDC2

Column: pone.0211773.s006.xlsx-Table_S6b-Unnamed_345
Genes (7): CCNL1, CREB1, DCP1A, GNAI3, PRMT6, RAP1GAP2, SCO2

Column: pone.0211773.s006.xlsx-Table_S6b-Unnamed_346
Genes (8): BTG1, CENPC, CHRNA1, POLR2L, PPP1R3B, RIC8A, SH2D7, ZFP36

Column: pone.0211773.s006.xlsx-Table_S6b-Unnamed_347
Genes (7): AFF4, EPC2, ETV6, RAB31, TBC1D9, ZHX2, ZSWIM6

Column: pone.0211773.s006.xlsx-Table_S6b-Unnamed_348
Genes (7): CHUK, KDM3B, PGM2, PPP1CA, PSEN1, RNF144B, SGPP1

Column: pone.0211773.s006.xlsx-Table_S6b-Unnamed_349
Genes (7): DENND6B, FYB1, KBTBD2, NR4A3, S100A4, SLC4A9, TMEM33

Column: pone.0211773.s006.xlsx-Table_S6b-Unnamed_350
Genes (8): AP5B1, BTG3, DPP8, H2AX, RAB8B, RCOR1, RHOH, THOP1

Column: pone.0211773.s006.xlsx-Table_S6b-Unnamed_351
Genes (7): FYB1, IFNGR1, MAP3K1, NUDCD3, PGLS, TBC1D9, VDR

Column: pone.0211773.s006.xlsx-Table_S6b-Unnamed_352
Genes (7): ACCS, ACOT8, BNIP3L, CCR5, ELF3, PARD3, PLXNA1

Column: pone.0211773.s006.xlsx-Table_S6b-Unnamed_353
Genes (8): DHX16, IKZF1, MCM2, NAB1, PGM2, PXN, SPSB3, UBAP2L

Column: pone.0211773.s006.xlsx-Table_S6b-Unnamed_354
Genes (7): AXL, B3GNT5, CRTC3, CUL3, MAP4K4, MTPAP, TSEN54

Column: pone.0211773.s006.xlsx-Table_S6b-Unnamed_355
Genes (7): API5, EYA3, PEAK1, RASSF2, RNF19A, UGCG, ZFP36

Column: pone.0211773.s006.xlsx-Table_S6b-Unnamed_356
Genes (8): BTG3, GBP5, KAT2B, P2RX6, RAB21, RAB31, RAB5C, S100B

Column: pone.0211773.s006.xlsx-Table_S6b-Unnamed_357
Genes (7): ATAD2B, BIRC2, DPP7, ERO1A, PLXNA1, SPNS3, VIPR1

Column: pone.0211773.s006.xlsx-Table_S6b-Unnamed_358
Genes (7): CSNK1A1, KAT6A, RILPL2, RNF19A, SRPK2, TAOK3, TFCP2

Column: pone.0211773.s006.xlsx-Table_S6b-Unnamed_359
Genes (8): ANP32B, BLZF1, CNOT2, DIXDC1, GALNT11, GOLGA7, PDE4B, SLC39A8

Column: pone.0211773.s006.xlsx-Table_S6b-Unnamed_360
Genes (8): IL4R, KCTD7, MPG, RNPC3, SPNS3, TSPYL1, VDR, ZNHIT1

Column: pone.0211773.s006.xlsx-Table_S6b-Unnamed_361
Genes (8): ADRB1, ATP9A, DCP1A, GPAM, NAB1, OSCAR, RPS28, XCR1

Column: pone.0211773.s006.xlsx-Table_S6b-Unnamed_362
Genes (8): EAPP, MED13L, PAN3, PAPOLA, PPP1R3B, RB1, RXFP4, SBNO1

Column: pone.0211773.s006.xlsx-Table_S6b-Unnamed_363
Genes (7): DCTPP1, GOSR1, GTF2B, MED13, PIK3CA, PLK2, STAG2

Column: pone.0211773.s006.xlsx-Table_S6b-Unnamed_364
Genes (8): CHERP, CUL3, GABARAPL1, LAT, PAPOLG, PIK3R5, PPP1CA, RHPN2

Column: pone.0211773.s006.xlsx-Table_S6b-Unnamed_365
Genes (7): ISYNA1, LAMTOR2, MKNK1, MYO5A, NUSAP1, SNAP23, ZNHIT1

Column: pone.0211773.s006.xlsx-Table_S6b-Unnamed_366
Genes (6): ACTR3, ATP6V1A, ELOC, NDUFV1, PAXBP1, RAB5A

Column: pone.0211773.s006.xlsx-Table_S6b-Unnamed_367
Genes (7): CCL4, CDS2, MIA3, PDE4B, RHOH, SKAP2, ZEB2

Column: pone.0211773.s006.xlsx-Table_S6b-Unnamed_368
Genes (6): AK3, AZIN1, CMPK2, LTC4S, PLEKHA3, STX6

Column: pone.0211773.s006.xlsx-Table_S6b-Unnamed_369
Genes (8): ARID5B, AVIL, CDC73, CLTC, HACD4, KCNC3, MCM2, PPP2R3C

Column: pone.0211773.s006.xlsx-Table_S6b-Unnamed_370
Genes (7): CLIC1, CNOT2, ELF2, GPR65, PCF11, RLF, SEMA3C

Column: pone.0211773.s006.xlsx-Table_S6b-Unnamed_371
Genes (6): ADRB1, IRAK4, KIF5B, PDIA4, SHROOM3, TNFSF15

Column: pone.0211773.s006.xlsx-Table_S6b-Unnamed_372
Genes (7): CDC42EP4, CREBBP, DHX9, ERLIN1, MED13L, PAN3, RAP1A

Column: pone.0211773.s006.xlsx-Table_S6b-Unnamed_373
Genes (8): ABCA13, ARF5, ARHGEF10, COMMD1, GABARAPL1, HOMER2, IRAK2, SPIRE2

Column: pone.0211773.s006.xlsx-Table_S6b-Unnamed_374
Genes (7): ACADS, MYO1G, NAPRT, NOS2, SBNO2, SPTLC1, STK38L

Column: pone.0211773.s006.xlsx-Table_S6b-Unnamed_375
Genes (7): ALAD, ARID5A, CDK5, DDRGK1, NUSAP1, TARS1, TRAF6

Column: pone.0211773.s006.xlsx-Table_S6b-Unnamed_376
Genes (7): DPY19L3, GPR84, NAA10, POLE4, RIT1, S100A16, TFB1M

Column: pone.0211773.s006.xlsx-Table_S6b-Unnamed_377
Genes (6): CTDSPL2, CYLD, ETS2, PPP1R15A, STX1B, ZNF148

Column: pone.0211773.s006.xlsx-Table_S6b-Unnamed_378
Genes (7): ASXL2, ATP6V1A, DMXL2, FGR, GLYR1, NOSIP, TUBA4A

Column: pone.0211773.s006.xlsx-Table_S6b-Unnamed_379
Genes (8): ARID5B, CDK10, EEFSEC, MVK, NIPBL, POLR2A, PTAFR, SKAP2

Column: pone.0211773.s006.xlsx-Table_S6b-Unnamed_380
Genes (7): CDK17, DAPP1, DYNLT1, FIP1L1, PTGER4, RLF, RPS9

Column: pone.0211773.s006.xlsx-Table_S6b-Unnamed_381
Genes (7): CLIC1, ERG, KCNJ2, NOS2, OXSR1, PSEN2, RTKN

Column: pone.0211773.s006.xlsx-Table_S6b-Unnamed_382
Genes (8): DHX9, HMGCS1, JMJD1C, KANSL1L, RAP1A, STX1B, TNFSF9, VEGFA

Column: pone.0211773.s006.xlsx-Table_S6b-Unnamed_383
Genes (7): CELSR2, FUS, GBE1, RALGAPB, SLC16A6, SLC36A4, ZNF614

Column: pone.0211773.s006.xlsx-Table_S6b-Unnamed_384
Genes (7): ARHGEF10, COPE, NDUFS7, SPIRE2, TBL3, TK1, ZFR

Column: pone.0211773.s006.xlsx-Table_S6b-Unnamed_385
Genes (8): BDP1, DMXL2, DNASE2, ELL, JUNB, MCM3, RGS18, ZNF212

Column: pone.0211773.s006.xlsx-Table_S6b-Unnamed_386
Genes (8): ACADS, DSTN, DYNLT3, KPNA4, PCBP1, UBA6, VEGFC, ZKSCAN1

Column: pone.0211773.s006.xlsx-Table_S6b-Unnamed_387
Genes (7): EXOSC5, IL10RA, PIK3R4, PLB1, PPP1R14A, RIT1, SEMA7A

Column: pone.0211773.s006.xlsx-Table_S6b-Unnamed_388
Genes (5): BIRC3, CDK5, MVK, RNPC3, SLC7A4

Column: pone.0211773.s006.xlsx-Table_S6b-Unnamed_389
Genes (8): GRHL1, IL20RB, MEF2D, NR2C1, OXSR1, POLE4, PRPF39, TXNRD2

Column: pone.0211773.s006.xlsx-Table_S6b-Unnamed_390
Genes (7): ATP11A, CAPZA2, IQGAP1, PPP1R14D, PRMT2, UPF2, UTP6

Column: pone.0211773.s006.xlsx-Table_S6b-Unnamed_391
Genes (8): AAK1, ETV4, HIF1A, HMGCS1, LEMD2, MRPS21, MSN, NOS2

Column: pone.0211773.s006.xlsx-Table_S6b-Unnamed_392
Genes (8): AOX1, ATP5MC1, CDA, CYLD, CYP51A1, FHL2, MRPL24, RBKS

Column: pone.0211773.s006.xlsx-Table_S6b-Unnamed_393
Genes (7): CNOT7, EXOSC7, MCM3, PPP1CB, RND1, STX2, VARS1

Column: pone.0211773.s006.xlsx-Table_S6b-Unnamed_394
Genes (7): ARID4B, CYP27A1, DALRD3, MOB3C, SESN2, SPSB2, STX11

Column: pone.0211773.s006.xlsx-Table_S6b-Unnamed_395
Genes (8): ATP6V1C1, CCDC184, CREG1, CUL5, FGR, GSS, HSPA13, SMAD4

Column: pone.0211773.s006.xlsx-Table_S6b-Unnamed_396
Genes (7): AFF4, ATP5F1D, CASP4, CTSW, KIDINS220, MT-CO1, TIMP1

Column: pone.0211773.s006.xlsx-Table_S6b-Unnamed_397
Genes (8): ATF3, CCL20, ITPR2, PCBP1, PELI1, POLR2A, TIMP3, TXNRD3

Column: pone.0211773.s006.xlsx-Table_S6b-Unnamed_398
Genes (5): AMOTL1, CLPX, MRPL40, STXBP3, TBC1D2B

Column: pone.0211773.s006.xlsx-Table_S6b-Unnamed_399
Genes (6): ARFGEF1, CCL5, DYNLT1, STAP2, TAF2, TOP1

Column: pone.0211773.s006.xlsx-Table_S6b-Unnamed_400
Genes (7): ADGRG5, GNAQ, IQGAP1, NUMB, RABIF, SENP2, UNC119

Column: pone.0211773.s006.xlsx-Table_S6b-Unnamed_401
Genes (7): BLVRA, CDK13, NDRG2, NEK6, NOS2, STAT3, VEGFA

Column: pone.0211773.s006.xlsx-Table_S6b-Unnamed_402
Genes (6): AOX1, GABRR1, MACROH2A1, P2RY12, STK10, TUBB2A

Column: pone.0211773.s006.xlsx-Table_S6b-Unnamed_403
Genes (8): ATP11C, CLTB, DPYD, H2AX, JMJD1C, PAK2, S100A2, TBC1D10C

Column: pone.0211773.s006.xlsx-Table_S6b-Unnamed_404
Genes (8): CDK7, DHX34, GBE1, HACD4, ME2, PFDN6, RAB7B, TDRD7

Column: pone.0211773.s006.xlsx-Table_S6b-Unnamed_405
Genes (7): AQR, B3GALT4, CDA, MBNL1, RASGEF1B, TBL1XR1, TBL3

Column: pone.0211773.s006.xlsx-Table_S6b-Unnamed_406
Genes (8): ELL, ELOVL5, EPS8L1, GSS, RBM43, SPSB3, TSPAN17, VAC14

Column: pone.0211773.s006.xlsx-Table_S6b-Unnamed_407
Genes (7): AUH, BCLAF1, DYNLT3, KGD4, LPCAT4, PPP4R2, SMG1

Column: pone.0211773.s006.xlsx-Table_S6b-Unnamed_408
Genes (6): BIRC3, CCNT2, ETV3, MT-ND5, NENF, TMED3

Column: pone.0211773.s006.xlsx-Table_S6b-Unnamed_409
Genes (7): BNIP3, CTSW, GAPT, MEF2A, MYRFL, PRKCB, RIOK3

Column: pone.0211773.s006.xlsx-Table_S6b-Unnamed_410
Genes (8): ATAD2B, CCL20, CREB1, ELF4, PLPP2, PPP1CC, STX7, TNF

Column: pone.0211773.s006.xlsx-Table_S6b-Unnamed_411
Genes (7): EP300, GPR68, POLR2C, POLR2L, PRPF39, PSEN1, ZBP1

Column: pone.0211773.s006.xlsx-Table_S6b-Unnamed_412
Genes (7): CCL2, FHL2, MRPL18, NTMT1, PRMT2, RAB5A, ZHX2

Column: pone.0211773.s006.xlsx-Table_S6b-Unnamed_413
Genes (8): C1QBP, CCNI, CNPY4, KCNK1, PGP, RAPGEFL1, RCOR1, TPM2

Column: pone.0211773.s006.xlsx-Table_S6b-Unnamed_414
Genes (7): ADRB1, CCNL1, DHX16, ETV4, GAPVD1, NDUFS8, PHPT1

Column: pone.0211773.s006.xlsx-Table_S6b-Unnamed_415
Genes (5): AQR, BCAP31, BNIP3L, PPP1R16A, S100A14

Column: pone.0211773.s006.xlsx-Table_S6b-Unnamed_416
Genes (6): ANKRD17, IKZF1, JOSD2, LPCAT4, RNPC3, S100A2

Column: pone.0211773.s006.xlsx-Table_S6b-Unnamed_417
Genes (6): ANXA7, CEP250, MT-CO3, PPP1R15A, RAB8B, TSEN54

Column: pone.0211773.s006.xlsx-Table_S6b-Unnamed_418
Genes (7): CCS, CORO6, NDUFB7, PRMT6, SBNO1, SCRIB, TBC1D2B

Column: pone.0211773.s006.xlsx-Table_S6b-Unnamed_420
Genes (7): CARS2, EXOSC4, MRPL46, RAB21, RAB5C, WIPF1, ZCCHC8

Column: pone.0211773.s006.xlsx-Table_S6b-Unnamed_421
Genes (7): ATAD2B, ELF3, PCBP2, RIC8A, SF1, SPNS3, WASHC4

Column: pone.0211773.s006.xlsx-Table_S6b-Unnamed_422
Genes (5): EP300, EPC2, PPP1CB, RAB13, THOP1

Column: pone.0211773.s006.xlsx-Table_S6b-Unnamed_423
Genes (6): ETS2, GAPVD1, KDM3B, MKNK1, NFIL3, PXN

Column: pone.0211773.s006.xlsx-Table_S6b-Unnamed_424
Genes (6): ARFGEF1, GAPT, KBTBD2, SRPK2, TFCP2, UBE2G2

Column: pone.0211773.s006.xlsx-Table_S6b-Unnamed_425
Genes (7): CDC73, ERO1A, GNAQ, NR2C1, PBX2, THOP1, ZNHIT1

Column: pone.0211773.s006.xlsx-Table_S6b-Unnamed_426
Genes (6): DUSP1, EAPP, ESR1, MACROH2A1, PGLS, PLEKHB1

Column: pone.0211773.s006.xlsx-Table_S6b-Unnamed_427
Genes (6): ACOT8, ELF2, MIA3, PPP1R16A, STOML2, TBC1D10C

Column: pone.0211773.s006.xlsx-Table_S6b-Unnamed_428
Genes (6): ATP9A, LCK, LGALS1, PROX1, TPPP3, YIF1B

Column: pone.0211773.s006.xlsx-Table_S6b-Unnamed_429
Genes (6): ERLIN1, HPSE, MT-ND6, SPSB3, TBL1XR1, TGM2

Column: pone.0211773.s006.xlsx-Table_S6b-Unnamed_430
Genes (5): CDK10, CEP250, ITPR1, PEAK1, SBNO2

Column: pone.0211773.s006.xlsx-Table_S6b-Unnamed_431
Genes (6): BRWD3, CBL, ELOC, EOGT, NHLRC1, NRAS

Column: pone.0211773.s006.xlsx-Table_S6b-Unnamed_432
Genes (5): CCNL1, DDT, PAPOLG, SPSB3, VPS26A

Column: pone.0211773.s006.xlsx-Table_S6b-Unnamed_433
Genes (5): MLLT10, MYRFL, PIK3R6, SF1, SH2D7

Column: pone.0211773.s006.xlsx-Table_S6b-Unnamed_434
Genes (6): BIRC2, ELF4, GTPBP2, JOSD2, KDM6B, MT-ND1

Column: pone.0211773.s006.xlsx-Table_S6b-Unnamed_435
Genes (6): AFTPH, CWC22, KAT6A, POLR2C, PPP1CB, RNF144B

Column: pone.0211773.s006.xlsx-Table_S6b-Unnamed_436
Genes (5): C1QBP, CCL16, EXOSC5, MKNK1, TOR4A

Column: pone.0211773.s006.xlsx-Table_S6b-Unnamed_437
Genes (5): F3, GOLGA7, IRAK4, PIP5K1A, SLC4A9

Column: pone.0211773.s006.xlsx-Table_S6b-Unnamed_438
Genes (6): CMPK2, EIF4G2, PRMT6, RAB8B, RPS19, WAPL
